Source: Rummagene, which extracts columns of genes from supplementary tables. Genes are given as human symbols even where the study used another organism, and not in the table's order.

Genes (19): SCNN1D CNTNAP3B AURKAIP1 TAS1R3 PUSL1 APOD NAIP SPATA31A6 MUC20 NEIL2 MALL INTS11 CPTP AMY1C ARHGEF35 MTLN NPHP1 MUC4 GTF2H2
Column: pgen.1009679.s021.docx-2-gene
Caption: Submitted filename: Response_to_Reviewers_PGEN.docx  Click here for additional data file

Genes (1765): MTHFR SMG9 ODAD2 TRIOBP HLCS CTSK SLC12A3 PEPD MMADHC DYNC2H1 TMC6 MMP2 CDH23 TBX20 IL1RAPL1 SIX1 PYGL TCF20 SLC25A12 NEK8 LAMA4 CYTIP SLC5A1 ACOX1 COQ8A ASPA ALMS1 GFAP CLDN19 MLH1 CHAT ALG2 POR FANCB IL12B PRPS1 FAM111A ACAD8 KIF7 SLC22A12 COL2A1 TCAP PEX19 NIPAL4 CHAMP1 ABCG5 TBX15 LDHA SP110 MRAP NEK1 NDRG1 DLL4 CRYBA1 ARID1A NRXN1 MUTYH ALG9 RPL11 APC AMT NSD1 SACS SALL1 NT5C3A DNAAF1 PRDM6 LRP5 ORAI1 NFIX PPA2 LONP1 HAX1 TUBB2A MEN1 MAP3K7 LARGE1 MRO CYB5A SLC25A13 MYH11 MKS1 GYS1 GUSB CNNM4 KCNH2 MTTP HOXA1 GAA TRHR CCDC40 SLC25A20 PLCB1 YARS2 PEX7 SKIC3 MAB21L2 MID1 COL4A4 ABCB11 RPS17 IL1RN UBR1 NHP2 QDPR PKD1 KCNJ2 ACY1 ARID1B HSD17B4 ERCC2 VPS13B IMPG2 TULP1 HNF1B PROK1 WDR45 TRPM6 ALG3 CCT5 COX7B ALX4 CHD4 HPS6 CLN8 PSEN1 SLC25A15 ENG GNPTAB FANCA KBTBD13 CNGB1 DOLK COL4A5 G6PC3 KCNJ10 LRP4 NYX KCNJ11 KIF22 CD79A MFSD8 MSRB3 CSF2RB NRAS HOXA13 MTMR2 HEXA CDH3 FMR1 CNGA1 DDB2 TNFRSF13C BCS1L COX6B1 TMIE PTEN TRIO EDAR PHYH HESX1 MAPK10 MPDU1 FTCD SPG7 TSEN2 POSTN HNRNPU FOXL2 MARVELD2 FLVCR1 EXT1 XIAP LAMB2 FOXI1 TBX4 ACTG1 AHI1 PRCD SH3D19 PKHD1 ADAMTS2 CNGA3 PACS1 CYP21A2 PSPH TYROBP BMP4 LTBP4 EIF2B5 HIVEP2 OCRL UBE3A SHOC2 PEX16 SDHD TGFB1 PIK3R2 SETD1A SLC19A3 PRSS12 TP63 TSFM SMC1A IFITM5 HOXA2 BLM FLCN USH1G ODAD1 EIF2B3 SIK1 FMO3 ATPAF2 KCNV2 ABCA3 MS4A1 F9 NDUFS3 GPSM2 ANKRD1 TMPRSS6 PCSK1 HADHB STRADA PHEX EIF2B1 EDNRA SLC52A3 HCCS TGFB3 BCHE TGM1 ITPR1 PYCR1 CHST3 SLC26A1 CYP7B1 DHH ANK2 CRYGC MRPS22 RPGRIP1 NDUFAF4 HMX1 KCNE1 KANSL1 ERCC6 SCO1 MTRR AGPS PLRG1 HEXB ACADS MNX1 TSHR TACSTD2 CRYBB1 GK SIX3 FKBP10 UTP4 RPS26 GPC3 TKT GJC2 MSH2 JAM3 IL10RA CRYAA BLNK FOXG1 MCCC2 NEXMIF TSHB FOXC1 FANCM CAMTA1 MLPH FGD4 TGFB2 GALK1 C4A SCGB1D1 SLC16A2 COL11A1 SHOX EYA1 DYM HSF4 NDUFV2 ABHD12 UPF3B VSX1 MC2R IRF6 CTSA PKLR RXFP2 ABHD5 PMS2 EDN3 BHLHA9 BCKDHA CAPN3 COX4I2 B2M REN ALX3 FKRP ATP6V0A4 COG7 SMAD3 IDUA GLUD1 ASL NTRK1 GLI2 PMM2 DDC TALDO1 RAG2 NF1 KRT18 HPGD GRIK2 HBB RAP1B KRT8 MYD88 GNAO1 CYP19A1 CP NDUFAF5 TMPRSS3 POLR1C CITED2 KCNA4 AIRE TAP2 MTO1 TRIM32 RYR1 PURA SLC6A19 ABCA12 TTN PSAP TCF7L2 DCX AGXT TGM5 HAL TRAF4 SERPINA6 GATA3 ALS2 OGDH TSC1 DDX59 EBF3 CHD8 MYO3A ASH1L LMX1B CRYGD STRC SUOX SAMHD1 ZFYVE26 PYGM ARL6 TJP2 BSND BBS7 DHODH ITGA6 HOXD13 SLC34A2 COL9A1 CREBBP MYT1L FKTN ACAT1 ITGB4 NUBPL ERCC3 D2HGDH TMC1 MATN3 MANBA PDP1 MTM1 TINAGL1 GRK1 PHIP SCNN1G LCA5 JAG1 TUBB CHUK CD3D AASS PLOD1 CACNA1A ELANE MOGS GNRHR SLC25A19 LPIN1 LAMC2 GDAP1 KAT6B LIFR PHKG2 WDR11 FANCF SLC35A2 ARSB HYAL1 COQ9 HIBCH ARSL FERMT1 LPL ALDH18A1 GAN NONO SLC19A2 NAGA SMARCB1 COQ2 SLC3A1 MCPH1 BBS2 GALT FGFR1 COMP RELN ADAR DBH SDHAF1 MAP3K1 ABCC6 ALDH5A1 LMAN1 LIPH CCND2 TPO SMARCA4 ATAD3A ALDH4A1 CRYBA4 DSP CFC1 NBN WDPCP CNKSR2 WRN RDH5 LEP CRX LHX4 EPB42 SLC4A4 HNF4A HCN1 ATRX AUTS2 CLN6 KMT2D GDF1 MPLKIP TXNL4A GLUL KLK4 GPC6 TP53 TWIST2 BBS9 HYCC1 DEAF1 GJB3 GJB2 LRAT ASXL1 NR2F2 DNAJC19 DSCAM ALDH6A1 COL6A3 ABCA4 SGO1 GLRB NAA15 MCF2L PKP1 RFT1 STS DBT TYRP1 CYBA GUCY2C CHST14 IQCB1 GALNT3 TYMP B3GAT3 KCNB1 CFL2 SLC39A13 AMN NR5A1 CLDN1 LAMP2 NPHP4 DGKE ZNF592 PCCA ADSL COL18A1 ETFA SPATA7 ZBTB20 SEC23B PTS ACAN RNASEH2B POMT2 NDUFS1 DMTF1 PPP2R1A SLC5A5 POMC ELP1 SPART SLC11A2 COL3A1 GDF6 FANCI SLC12A6 CABP4 CD8A WNT10A NDUFS8 DNAAF2 CDKL5 COL9A2 CTNS NDUFS4 AAGAB APRT APOC2 ALG12 ERBB3 BAG3 COX15 CTDP1 AMHR2 RP2 MYO5A FGFR2 EIF2B4 INSR PNPLA6 FLNB UQCRQ ANO6 FREM2 GNPAT CDON GNMT KRT14 ZFP57 PDYN CPT1A AMACR SYNGAP1 AMER1 ESRRB ETFB DOK7 TPRN GLDC NOG VLDLR FBN2 ATP13A2 SRCAP SERPINB6 SLC25A38 MRPL36 SLC5A2 SPG21 F7 MAFB WDR35 CYP27A1 CHRNA4 FGG MMP21 HPS5 NOTCH1 GNAI1 ELAC2 CARD9 WNT3 POLQ FANCL VPS33B HGSNAT ADA EPCAM CD40 TUBA8 CLCN1 FLNA INSL3 CD19 RSPO1 ATP7B ZNF384 MYCN COL11A2 DPP6 PLXND1 DMGDH ATP8B1 RAPSN TFR2 SAG NSDHL APOB IL7R LPIN2 TREM2 TMEM260 PTDSS1 ATP6V0A2 MINDY3 PEX5 MCFD2 ASPM ATP2A1 ITGA7 L2HGDH USH2A ISYNA1 GP1BA MGAT2 PCNT PGAM2 DTNBP1 SATB2 NPHP3 SCO2 MTPAP FGFR3 CEP152 UNC13D SALL4 KRAS WT1 TYR GALC ERCC1 MYLK CYP4V2 FGD1 EPHB4 CLEC10A DMPK PTF1A PUS1 MYH7 TUBA1A AQP2 TF EYS EPM2A PHF8 HYLS1 CDK13 HES7 JAK3 TMEM67 TNNI3 HSD11B2 LYST CXCL10 TCF4 IL12RB1 GRXCR1 PNKP FSHR SCN2A ATCAY DPYS DSPP NDUFS7 B3GLCT ATM NCF1 PARK7 MOGAT2 ITCH ADAMTS10 TMEM216 PLEC TRPS1 PRKD1 TLL1 OTOF ECM1 RHAG DECR1 BCOR CYP2C19 STXBP2 FOXN1 DLAT SLC2A2 CASK STXBP1 CLRN1 SLC9A6 ERF BRPF1 COG8 CYB5R3 GP1BB PCDH19 KCTD7 PGK1 CEP290 FRMD7 UMPS NDUFS2 GRIN2A ZMYND11 SCNN1B CFTR MAF LRP2 SOS1 FOLR1 SOX9 SLC34A3 HOGA1 IKBKG TRAPPC9 RAD50 UBE3B ACADVL ITGB2 ABCC9 EFEMP2 DCHS1 CBS RECQL4 GNAT2 AMH BBS5 KMT2A SOX17 C1QB COL9A3 NAA10 CACNA1C FZD4 RLBP1 MGP NR1D2 CRB1 GNE CLCNKB KCTD1 SLC35C1 RAB39B SIX6 PTPRC ERCC8 CUL4B C1QC ALDH7A1 HECW2 SLC25A22 GPX1 FANCG PNLIP SMARCA2 MRPS16 SGCE OCLN COQ4 EFHC1 SECISBP2 GLI3 SLC6A5 FTL LEMD3 RARS2 VIPAS39 GJA3 TSEN34 CRELD1 COMT BCKDHB SOX10 MAN2B1 CDH15 CYP4F22 DHCR24 LRTOMT GABRB3 EPX NFIA CHD2 TMEM126A EVC2 NGF HSD3B2 WNT5A FANCC NPHS2 C1R POMP CYP11B2 NEB IFIH1 ANGPTL3 CD320 ICOS VSIG2 SETBP1 FBP1 ENPP1 NDUFA2 BUB1B TMEM237 EFNB1 CACNA2D4 MUC1 SNAP29 FH SMARCAL1 GLIS3 IVD SLC26A3 KCNA2 PDE4D PDE6C PDHA1 ZMPSTE24 PKP2 GRIN1 SPG11 P3H1 SCN4A TIMM8A ERCC4 GGCX RAB23 RORA COL1A1 NIPBL BIN1 PLG AGL TBX1 GAMT LMBRD1 POMGNT1 SUCLA2 CUBN HSD17B3 ANO10 AVPR2 MRE11 VDR RUNX2 NF2 MYH6 APOE ATP6V1B1 GATM MMAB SETX KHK COL6A2 ERCC5 PXMP2 MBD5 NKX2-1 PDHB PRKRA GJA8 AR ALOX12B TSEN54 CLN3 CDKN1C MEFV CCDC39 CILK1 LHFPL5 KIF1A HSD3B7 GNAS ZIC2 SCN5A SAMD9 DCLRE1C AHCY SBF2 ASS1 CSNK2A1 EIF2B2 DCAF17 TBX5 WDFY3 ACE SLC37A4 FOXRED1 AP4M1 OBSL1 CUL7 IFNGR2 AGA CTNNB1 EMG1 USH1C NDUFAF6 ABCA1 PNPLA2 COL1A2 DCXR FKBP14 HADHA FAM20C ETFDH ARSA CD247 ABCD1 DNAL1 SLC7A7 HPS4 HPS3 SLC25A24 ADGRG1 NPRL2 FOXC2 BBS1 TRIP12 VHL PODXL PDSS2 ZIC3 PTPN11 PPP3CB CTCF GRHL3 UROS EFTUD2 KMT2C ADAMTSL4 CNTN1 MEIS2 PRX PCK1 KCNT1 ALDOB MOCS2 CA2 PANK2 RBM8A SON SNIP1 TRIM37 CDK5RAP2 DDR2 INTS2 PRKN SRD5A3 TSC2 VPS13A CFI MCOLN1 FERMT3 TRH AKR1D1 CYP17A1 NPC2 PLOD3 SHANK3 MCCC1 PHOX2A GORAB EP300 TPP1 C9 HNRNPK MAP2K2 SI KIFBP SLURP1 SOX5 MKKS PITX3 NDUFAF2 TNNT1 CLN5 NPHS1 SLC25A3 ANTXR2 HJV INPP5E PCCB SLC7A9 CCN6 CRBN TGFBR2 SUMF1 RBM10 KIF11 SH3PXD2B NT5E IDH3B PRF1 PIGM CBX2 GCSH BBS10 SF3B4 IGF1R SOX18 WNT7A CYP11A1 RSPH4A ABCC2 TFF1 PRKD2 OCA2 MMP25 ACADSB SDHC NOLC1 DPM1 IRAK4 KDM6A DLL3 GNPTG DNAH6 STAT1 TRIP11 GM2A TECTA NHLRC1 DYNC1H1 PLA2G4A CD96 RPL5 MESP2 SFTPC GLB1 BTK RAB3GAP2 RPS19 PCDH15 TYK2 C1S ENAM PSAT1 AGRN PTH1R BMPR1A PINK1 CASQ2 FOXE1 TBX3 LDLRAP1 ALPL MPV17 FASTKD2 SOST STK11 ACAD9 PROP1 SFTPB RAX GLMN SHH SETD5 MSX2 CHD7 DTNA MEF2C SCN11A NOTCH2 NR0B1 PROKR2 CERT1 L1CAM CD3G FREM1 GNS FOXE3 SERPINE1 ZNF160 TACR1 ACSL4 NCF2 COL5A2 EIF2AK3 NPHP1 EYA4 FRAS1 ITGA2B TBX22 ALAD PTHLH HMOX1 ABCD3 LIM2 SLC6A1 DMD LIG4 DNAAF3 XPNPEP3 RUNX1 AICDA WAC NLRP7 ENO3 MPZL2 RAD21 SNRPB GJA1 MSH6 MED25 FUS ANKS6 DDI2 RPIA IL10RB FANCD2 PAH NDUFA11 PLEKHM1 DVL1 NOP10 MYH9 GLE1 AAAS PCBD1 SOBP GRIN2B NECTIN1 STAMBP ATP7A GALE FTSJ1 SGCA FZR1 RPGRIP1L SOX2 TAP1 IMPDH1 PLD1 PPP2R5D TBC1D24 AFF4 EZH2 FIG4 ADAMTS17 PPP1CB ALDH3A2 CLDN16 XPC EDA FBXO7 GCH1 NALCN SLC39A4 F12 KCNC1 SURF1 NPC1 CLCN5 PPP1R3B TRMU HR CPT2 DNAH5 SCN1B FUT1 NCKAP1 COL6A1 DNAAF19 RNASE12 RBM28 FLG AUH DVL3 SYCP2 ACADL GSR PTCHD1 GHRHR ETHE1 SGCG STX11 KMT2B F13B SRY ELN SLC2A10 CRYBB2 NKX2-6 SLC38A1 GNAI3 PLCE1 LBR KCNQ1 MPP3 MITF ESCO2 RDX HDAC8 MASP2 MYO5B GCDH SEC23A NAT8 TNXB CD3E TFAP2A ERLN FBN1 GATA6 ABL1 LEPR SMC3 ADAMTSL2 NKX3-2 CHRNG LTBP3 TEK TUFM TTC7A GAL3ST1 ZEB2 ASAH1 RETREG1 PIK3R1 BGN BDNF IQSEC2 CNTNAP2 HAMP SKI CNOT3 TUSC3 SPEG C5 CAV1 AHDC1 CEP57 PEX3 SLC33A1 AP3B1 ZIC1 LRIG1 EVC CIC LTC4S STAR GCLC IFNGR1 RNASET2 WDR26 TNNT2 STIL F5 FOXP1 NUP62 TTC8 WHRN BCL11A WDR72 CBL TOPORS HPS1 PROM1 BFSP2 FLT4 NR2E3 ASXL3 DNMT3B SMAD2 RPS24 STIM1 OPHN1 PTPN14 PHKB MUSK PEX6 POLG DDX11 RSPO4 LMF1 GHSR NXPH2 DUOX2 SH3TC2 GGT1 FASN PEA15 PPP1R3A HMGCL TAPBP DNAH1 SERPINA1 SBDS ANKRD11 CDAN1 LAMTOR2 DSG4 USP9X TBCE DPYD NEUROG3 ZNF513 TG ALOXE3 KLF1 FANCE SMS FGB VSX2 LFNG TUBB2B GP9 TBX19 RAG1 ST3GAL5 MTA3 DRD4 SMPD1 SNAI2 PSMD12 GATAD2B VWF CNGB3 COL5A1 TRPM1 RD3 HADH DYSF HSPG2 LHX3 GH1 TAB2 SLC26A5 CATSPER1 OPA3 LOX SGSH ZBTB18 IHH LIPA BBS4 CLDN14 UQCRB EHMT1 COG1 SLC29A3 FGF12 MYBPC3 SCN8A CHST6 EDARADD MED13L LOXHD1 RNASEH2C CYP2D6 LAMA2 TUBB4A SGCB IRX5 GRM6 RTRAF MMP9 CHRNB1 SUCLG1 CYP2R1 NECTIN4 RDH12 PCARE SMN1 NDUFAF3 CLCF1 PAX8 FOXF1 PRKAR1A MAT1A SRD5A2 KCNJ1 BFSP1 SH2D1A CTSD MYO15A ROBO3 PNPO KARS1 AURKC DNMT3A FLVCR2 PFKM TBXAS1 SLC35D1 VRK1 ALG6 NHS STRA6 COG5 MTOR MECP2 ALDOA DNAH11 IGHMBP2 TGIF1 PLP1 TNFRSF11B HPRT1 KERA MPL GATA2 MFRP PDX1 COL17A1 GALNS MCEE CEBPE HRAS PSMA7 PAPSS2 CYP11B1 RAI1 SELENON GATA4 SLC4A11 MMACHC CYP27B1 GHR SAR1B CTSC ODAD3 CC2D2A RAB27A THRB AP5Z1 RASA1 ZMYND10 NAGLU FAM161A SIL1 NR2F1 CLCN7 RPE65 LCAT CASP8 MVK NDUFS6 CD36 OXCT1 KCNQ3 DPAGT1 ABCG8 DARS2 BAAT GTPBP3 EXT2 ARL13B DPM3 MMAA MT3 PRICKLE1 KLKB1 AFF2 F8 IL2RA NEU1 DNAAF11 SLC17A5 FUCA1 POLR1D XPA TWIST1 PDGFRB PDE6G PORCN GLRX5 BRCA1 RBFOX2 CC2D1A SLC26A2 PDE6A MED17 PEX26 PKD1L1 DHCR7 PHGDH PRRT2 MMP13 LPAR6 MPI RSPH9 QRICH1 PAFAH1B1 ATIC PIP5K1C DUOXA2 BRCA2 CHRDL1 B4GALT7 TMC8 CD151 TMPRSS4 SDHB ATE1 SLC46A1 SDHA GLIS2 DEPDC5 DNAI2 GBE1 SLC36A2 ODAD4 APTX LAMB3 MMUT HFE DNAI1 UBA2 RARB LRPPRC ACVR2B OTX2 ABAT ACTA2 UNG SLC10A2 IFT122 LEFTY2 COL10A1 ATR AK2 TRPV4 TDP1 TPM1 POMT1 DICER1 SLC22A3 SIX5 MYH3 FA2H PAX9 BPGM PLEKHG5 AGPAT2 NKX2-5 FXN TAT SLC45A2 SLC6A8 RERE NME8 RPS6KA3 SPINK5 NPR2 PAX6 YY1 PDSS1 SCARB2 IDS DYRK1A MTR EDNRB AGTR1 OFD1 PLOD2 MPO STK4 TCIRG1 WASHC5 CHM FGA IGFBP7 DLD IGLL1 BLOC1S3 MAP2K1 PTPRQ TGFBR1 FTO ACVRL1 PPT1 F13A1 TCOF1 SCN1A GYS2 PEX10 ARFGEF2 ACTB DIS3L2 UROC1 SPINT2 F10 PIEZO2 HDAC4 MYL4 WDR62 NACC1 WNT10B RIT1 TBR1 THRA CAVIN1 PQBP1 ZAP70 GRHPR MTRFR BTD COX10 NODAL FGF23 PEX1 SCNN1A IYD TFAP2B ANKH NDUFV1 SLC12A1 TTPA RNF168 FGF10 CD81 MARCKS CRLF1 STAG1 XDH KDM5C PGM1 ACADM GDF5 CCBE1 RET HGD OAT ANOS1 EGF AGT TINF2 SERPINF2 ST14 COLQ C2 PAX3 COL4A3 PAX2 BRAF PPM1D AP1S2 MAT2A ALG8 OTOA KAT6A DSC3 PPIB MLC1 MED12 ROR2 SC5D HPD GNB1 SPRED1 BBS12 BMPR2 SOS2 OTC AIPL1 TCN2 ACTC1 MSX1 TSPYL2 TSPYL1 PTCH1 GYG1 CERKL PEX2 CSTB PLA2G6 EPB41 PUF60 BICD2 ZFPM2 PEX14 RB1 MOCS1 ADNP TNFSF11 ITGB3 POGZ MEGF8 LDLR HGF PKD2 HPSE2 FSHB HMGCS2 IFT80 PITX2 EOGT DSTYK ZFP36 PHF6 SLC22A5 SPTA1 PCK2 KCNQ2 DNAAF5 SLC50A1 GFM1 RNASEH2A NDP NHEJ1 IGF1 CTDSPL G6PC1 NAGS CDC45 SLC2A1 CYBB SOX11 TCF12 P2RY12 CHRNE TMPRSS15 RAF1 GTF2H5 SMAD4 CRYBB3 PHOX2B PRG4 TH GBA1 UPB1 TRAPPC2 RGS9BP TMEM70 DDX3X ALDH9A1 ADAM9 FBLN5
Column: pgen.1009679.s018.xlsx-S13_Table-gene
Caption: **S13 Table**  List of gene sets used in the CNV enrichment analysis.(XLSX)  Click here for additional data file

Genes (497): ZFYVE28 GDPD3 CDIPT OR8D4 SSNA1 PWWP2B OR4F6 LRP11 STK32C TAS1R3 KIF22 ARHGEF35 C8orf74 DEFB134 CLTCL1 STK10 TOR4A FDFT1 LRRC28 PAXX ATP5ME TRMT2A RTN4R PIGG CCL4L2 TMEM129 ARID3A TIRAP RAET1E WDR81 UVSSA RNF224 RPA1 HUS1B LCE3E SOX1 OR8A1 YWHAE FUT7 LRRK1 REEP6 MAPK3 F7 OR4K5 PRTN3 PCID2 NTM CRK FOXF2 SDF4 INPP5K ZC3H12D OR10G9 TMEM259 DCUN1D2 ZNF853 SPA17 LIMK1 RAC3 TP53AIP1 GATA4 HEPN1 MTMR9 OR8B3 INO80E ASB7 AZU1 PPP1R3B OR8G1 SLC9D1 SLC37A2 ANKRD10 CCL3L3 POLRMT C19orf25 CRHR1 CHRFAM7A MAEA CHEK1 ST3GAL4 ATP11A SPACA7 GAS6 PAGR1 CDC45 NELFA ADAMTS8 ESAM FKBP6 MRPL40 RAET1G SLC49A3 FOXQ1 ACAP3 LCN12 NAIP ROBO3 MRPL41 AJM1 LATS1 LCE3D MGMT FIMP1 KCNAB2 HNRNPCL2 TMEM270 ALDH1A3 SMN1 TPRN KISS1R THYN1 GPS1 CCL3L1 NCAPD3 FAN1 FGF22 CPTP TXNRD2 GSC2 TBC1D3D CYTIP OR10G7 STT3A C1QTNF12 FEZ1 CCL4L1 OR10S1 TFDP1 KCNJ5 INTS11 HIRIP3 DACH1 OR4D5 LINS1 MYL5 ST14 NICOL1 LCE3C SIRAL1 CHKB KATNA1 STH DUS1L OTUD7A SEZ6L2 TMEM203 NUP43 ZNF141 CCDC188 IKZF2 COL4A1 TNKS NELFB HYLS1 MRPL20 OR4F15 AMY1C CLIC3 SPATA31A6 PRODH MXD4 SBF1 HIRA RAET1L F10 UFD1 GTF2H2 CTAGE4 MYLK4 BNIP1 CHSY1 OR10G6 GP1BB ARHGAP32 XKR6 SLC35G5 ZDHHC8 PTBP1 NCAPH2 YPEL3 PITPNA MXRA8 FOXRED1 CLDN5 TBC1D3H PRRT2 TMEM141 OR6T1 EFNB2 SMYD4 MAPT NPHP1 ETS1 CTSB TMEM210 ATP4B PANX3 EI24 SYCE3 NIPA2 PATE4 SPAG11B PPP4C DPH7 TRIM50 PCSK4 PUSL1 R3HDM4 ARHGEF7 ENTPD2 GRIN1 METTL27 NAXD TLCD2 KCNJ1 LIG4 GRTP1 BCL7B GINM1 STX1A EHMT1 MLXIPL COL4A2 ULBP1 PCGF3 PRAG1 CFD ANKRD11 NSUN5 MED16 RPUSD4 ACAD8 CCNL2 EXD3 C22orf39 WRNIP1 LRRC45 DEFB135 B3GAT1 CNTNAP3B ABCA2 TMEM225 TUBB4B HNRNPCL4 HEPACAM LETM1 MYO16 OR8D1 TMEM219 CLDN4 LAMP1 STC2 ALDOA ATP6V0E1 GGTLC3 VPS26B RFNG TRAF2 ANAPC2 ERI1 ASPNAT OPCML GRIN3B PTGDS DCXR SPATS1 PPP6R2 MAMDC4 CLIP2 SERPINF1 MUC20 DLL1 APOD COMT GTF2I HCN2 ADAMTS17 DVL1 CYSRT1 JAM3 MUC4 VSIG2 NRARP ELN TLCD3B CERS3 ARVCF CHAMP1 DOC2A CHRNA7 PRAMEF26 ASPSCR1 DEFB136 TAOK2 ZMYND19 GRK1 ABR PROZ TRARG1 FZD9 IRF4 UAP1L1 MALL RABL6 CIMIP2A CLDN23 OR8G5 ING1 NFRKB FYRD1 NKX1-1 DDX25 MCF2L SCO2 PHPT1 TYMP TBC1D3C NRGN SAPCD2 OR8B12 MFHAS1 SUMO4 NEIL2 TBC1D3E NSD2 SLBP PATE2 ABHD13 TANGO2 ADAMTS15 SELENOS ARSA TBX6 BUD23 NALF1 TMEM218 OR8B2 EDF1 CACNA1B KLHDC7B RAB11FIP3 DGCR8 DGCR2 KIRREL3 MAN1B1 FAAP20 PLPPR3 AURKAIP1 JAKMIP3 TBC1D3I ULBP3 TNFSF13B OR8B8 SPG7 PDXDC1 SCNN1D BARX2 TACC3 MSRA CLDN3 MAZ CCDC15 FOXC1 DCPS LAT2 EXOC2 RANBP1 IRS2 ROBO4 RP1L1 CIMAP1B DPP7 ZG16 OR10G8 TBL2 BAZ1B SNX19 VPS37D STPG3 TEX29 DGCR6 EBF3 GTF2IRD1 ABHD11 ASPHD1 SRPRA NKX6-2 ZNF74 SERPINF2 ANKRD65 FAM53A BHLHA9 RFC2 UPF3A ADM2 UST PUS3 CDON KCTD13 CUL4A PCMT1 SIAE NPDC1 OR4N4 TSSK2 FASN TBX1 NDOR1 KLHL22 ACRV1 MIOX FAM167A B3GALT6 TBC1D3B MAPK8IP2 EIF4H GNB1L PPIL4 ARGLU1 TAB2 CDC16 NR2F2 OR4K2 RNF126 TUBGCP5 ULBP2 PCSK6 UBE2J2 POLN PRAMEF5 CCDC183 ADPRHL1 TTC23 DAOA ESS2 CARS2 PRSS55 TIMM22 PNPLA7 LMF2 TUBGCP3 ARRDC1 PATE3 PDE6B SEPTIN5 SLC34A3 TMEM191B GOLGA8R MIER2 OR10G4 PINX1 LCNL1 DUSP22 TMEM255B ADAMTSL5 CYFIP1 RIMBP3 PGPEP1L ARRDC4 HAUS3 SPPL2C OR6M1 TMEM45B SNRPA1 FLI1 RTL10 LRRC27 PATE1 FGFR3 TBC1D3G RNF208 SCARF2 OR4M1 PRAMEF22 CREBRF BLK OR4M2 DNAJC30 PRDM10 ZNF316 HECW2 APLP2 SLC25A1 C8G IGSF9B DPYSL4 ZBTB44 SOX7 MTLN NKX2-5 MYO1C FBXW5 RAB20 LRRC26 MVP DGCR6L MSANTD2
Column: pgen.1009679.s013.xlsx-S8_Table-Unnamed_0
Caption: **S8 Table**  CNV case/control permuatation testing output from PLINK.The table shows the 528 significant genes combining both CHD and TAA cases (CHD+TAA), the contribution of only CHD cases (only CHD) and the contribution of only TAA cases (only TAA).(XLSX)  Click here for additional data file

Paper: PMC8354477
